Gene lists read by software from the paper's tables and supplementary files (Rummagene). Names were converted to human gene symbols, whatever the organism studied; row order is not kept.

Genes (38): SLC6A4, CXCL8, ADRB2, ADRA1B, PON1, BCL2, CASP8, PPARG, TP63, AR, CASP3, AKT1, RELA, JUN, ADRA1A, KDR, CCL2, FN1, ACHE, MMP1, CHRM4, OPRM1, IL6, KCNH2, NOS2, CHRM1, CHRM2, PGR, MAPK14, RXRA, PRKCA, PTGER3, CHRM3, CASP9, PTGS1, PTGS2, ESR2, ESR1
Column: IPHB_60_2086583.nxml--Gene_symbol
Caption: genes were removed. A total of 38 putative targets were identified, as shown in **Table 2**  The potential targets of Saposhnikovia divaricata in allergyNOS2KCNH2ESR1ARPTGS2KDRPTGS1PPARGACHEESR2CHRM1RXRAADRA1AADRA1BADRB2OPRM1PGRMAPK14RELAAKT1BCL2CASP9JUNIL6CASP3TP63MMP1CCL2PTGER3FN1CXCL8CHRM3CHRM4CHRM2SLC6A4CASP8PRKCAPON1

Paper: PMC9246231
